Paper: PMC5896562 (part 14 of 67)
Gene lists read by software from the paper's tables and supplementary files (Rummagene). Names were converted to human gene symbols, whatever the organism studied; row order is not kept.

Column: NIHMS882515-supplement-Supp_Table_4.xlsx-GSEA_Genesets_Analyzed-MRPL11
Caption: to annotate differentially enriched biological pathways (Fig. 2b, c, Extended Data Fig. 4, and **Supplementary Table 4a–f**)
Genes (1925): ABAT, ABCA2, ABCC5, ABHD4, ABI1, ABL1, ABL2, ABR, ABT1, ACADSB, ACD, ACKR3, ACLY, ACOT8, ACP1, ACTN1, ACTN4, ACTR2, ACY1, ADAM10, ADAM12, ADAMTS1, ADAMTS13, ADAMTS7, ADCY2, ADCY3, ADGRG6, ADM, ADORA2B, ADRA1A, AEN, AFAP1L1, AFAP1L2, AFDN, AGFG1, AGPAT3, AGPAT5, AGPS, AHI1, AIF1L, AIMP1, AIMP2, AIP, AK3, AKAP13, AKAP19, AKAP7, AKT1, ALAS1, ALCAM, ALDH18A1, ALDH3A2, ALDH4A1, ALDH7A1, ALDH9A1, ALDOA, AMFR, ANAPC10, ANAPC11, ANAPC7, ANGPTL2, ANKH, ANKLE2, ANKRD26, ANKRD27, ANKRD6, ANKS1B, ANLN, ANXA1, ANXA11, ANXA4, ANXA5, AP2S1, AP3M2, AP3S1, APAF1, APBB1, APH1A, API5, APLN, APLP2, APOBEC3B, APOBEC3G, APOC2, APP, APPL1, ARAF, ARAP2, ARCN1, ARF3, ARF6, ARFGEF1, ARFIP1, ARG2, ARHGAP11A, ARHGAP17, ARHGAP21, ARHGAP23, ARHGAP4, ARHGDIB, ARHGEF1, ARHGEF10L, ARHGEF2, ARIH1, ARL2, ARL3, ARL4A, ARL5A, ARL6IP1, ARL8A, ARL8B, ARLN, ARMC6, ARMC8, ARPC1A, ARPC4, ASF1A, ASNS, ASPH, ASPM, ASS1, ATF2, ATF3, ATF4, ATF5, ATF6, ATG4D, ATG9B, ATN1, ATOX1, ATP11B, ATP2A1, ATP2A2, ATP2A3, ATP5F1A, ATP5F1B, ATP5F1C, ATP5F1D, ATP5F1E, ATP5MC2, ATP5MF, ATP5PO, ATP6AP1, ATP6V0A2, ATP6V0C, ATP6V1C1, ATP6V1E1, ATP6V1H, ATP7A, ATXN10, ATXN2L, ATXN7L1, AURKA, B2M, B3GAT1, B3GNT2, B3GNT5, B4GALT3, BAG1, BAG2, BAG4, BAIAP3, BAP1, BAZ1A, BCAT1, BCKDHB, BCL11A, BCL2, BCL2L1, BCL2L11, BCL6, BECN1, BFAR, BHLHE40, BHLHE41, BICD2, BIRC3, BLCAP, BMAL1, BMP1, BMP6, BNIP2, BNIP3, BOD1L1, BOP1, BPGM, BPTF, BRAF, BRCA1, BRMS1L, BST1, BST2, BTF3, BTG1, BTG2, BTN2A2, BTN3A3, BUB1B, BZW2, C11orf96, C16orf89, C1R, C1orf159, C1orf53, C4orf46, C5, C5orf15, CA12, CA2, CABYR, CACNB2, CALD1, CALR, CAMK2D, CAMK2G, CAND1, CANT1, CAPG, CAPN1, CAPN2, CARD8, CASP7, CAVIN1, CBFA2T2, CBL, CBLB, CBX4, CBX5, CCDC167, CCDC22, CCDC34, CCDC8, CCDC90B, CCHCR1, CCNA2, CCNB1, CCNB2, CCNC, CCND1, CCNDBP1, CCNE1, CCNF, CCPG1, CCT3, CCT6A, CCT8, CD276, CD47, CD59, CD68, CD70, CD72, CD74, CD83, CD9, CDC16, CDC20, CDC23, CDC25A, CDC25C, CDC40, CDC42, CDC42BPB, CDC42EP2, CDC42EP4, CDC50A, CDCA3, CDCA8, CDH13, CDH19, CDK1, CDK2, CDK4, CDK5R1, CDK5RAP2, CDK9, CDKN1C, CDKN2A, CDKN2AIP, CDKN2B, CDR2, CDS1, CDS2, CDYL, CEBPD, CEBPG, CELF1, CENPA, CENPF, CENPK, CENPM, CEP170B, CEP192, CEP43, CERK, CFL1, CGN, CHAC1, CHEK1, CHEK2, CHERP, CHID1, CHKA, CHN2, CHPT1, CHRDL1, CHRM1, CHRM3, CHST2, CIRBP, CISH, CITED2, CKAP2, CKB, CKS2, CLCN5, CLDN11, CLDN7, CLIC4, CLIP1, CLIP2, CLIP4, CLK4, CLMN, CLN3, CLSTN1, CMAS, CMSS1, CMTM3, CMTR1, CNDP2, CNIH2, CNKSR3, CNN3, CNOT11, CNOT6L, CNOT9, COA1, COBL, COG3, COG6, COL11A1, COL11A2, COL12A1, COL16A1, COL4A6, COL5A2, COL6A2, COL9A1, COL9A2, COMTD1, COPB1, COQ8A, COX11, COX17, COX4I1, COX6B1, COX7A2L, COX7C, CPE, CPEB2, CPS1, CPSF6, CPT1B, CPT2, CR1L, CRADD, CRAT, CREB3L2, CREBBP, CRIM1, CRY1, CRYAB, CRYZ, CS, CSF1, CSNK2A1, CSRP2, CSTB, CTDNEP1, CTDSP2, CTSA, CTSC, CTTN, CUL1, CUL3, CXADR, CXCR4, CYB5R3, CYFIP1, CYP2J2, CYP2R1, CYP51A1, DAG1, DALRD3, DAP3, DBT, DCAF4, DCTPP1, DDB1, DDB2, DDIT4, DDR1, DDR2, DDX17, DDX18, DDX3X, DDX52, DEDD, DEGS1, DENND4A, DGAT2, DGKH, DHCR7, DHRS1, DHRS11, DHX15, DHX33, DIABLO, DIDO1, DIP2C, DLG1, DLG3, DLG4, DLX1, DMXL2, DNAI4, DNAJB2, DNAJB5, DNAJB6, DNAJC1, DNAJC10, DNAJC16, DNAJC21, DNM2, DNMBP, DNTTIP2, DOCK1, DPCD, DPM1, DPYD, DPYSL2, DPYSL3, DRG2, DSC2, DSCC1, DSG2, DST, DTX3L, DTX4, DTYMK, DUSP1, DUSP14, DUSP19, DUSP2, DUSP22, DUSP5, DUSP6, DUSP7, DVL3, DYNC1LI1, DYNC2LI1, DYNLL1, DYNLRB1, DYRK3, DZIP1, E2F8, EBNA1BP2, EBP, EBPL, ECHDC2, ECHS1, EEF1G, EEF2, EFEMP2, EFHD1, EFNB2, EFTUD2, EGLN1, EGLN3, EHD1, EHF, EHHADH, EIF1, EIF2A, EIF2AK2, EIF2AK3, EIF2AK4, EIF2B5, EIF2S1, EIF2S2, EIF3A, EIF3F, EIF3G, EIF3K, EIF4A3, EIF4G3, EIF5A, ELK3, ELOB, ELOVL1, EMC4, EML1, EMP1, EMP2, EMP3, ENAH, ENC1, ENDOD1, ENDOG, ENTPD4, ENTPD6, EP300, EPB41L4B, EPHB3, EPHB4, EPHX1, EPHX2, EPRS1, ERBB2, ERCC3, ERCC5, ERCC6L, ERH, ERLIN1, ERN1, ESRRA, ETFB, ETHE1, ETS1, ETV1, ETV4, EVI2A, EVL, EWSR1, EXO1, EXOC5, EXT1, EZH2, EZR, F3, FA2H, FADD, FADS3, FAF2, FAM13A, FAM162A, FAM86B1, FANCC, FANCI, FAXDC2, FBH1, FBN1, FBXO17, FBXO3, FBXO5, FCGR2A, FEN1, FERMT2, FES, FEZ1, FEZ2, FGD6, FGF2, FGFR1OP2, FGFR2, FGFR3, FJX1, FKBP11, FKBP15, FKBP2, FKBP4, FLAD1, FLII, FLNA, FMR1, FN1, FNBP1, FOS, FOSL1, FOXM1, FOXO1, FOXO3, FOXP2, FREM2, FST, FSTL3, FTH1, FTL, FURIN, FXN, FXYD5, FYB1, FYCO1, FYN, FYRD1, FZD2, FZD4, FZD8, G3BP1, G6PD, GAB1, GABRB3, GAD1, GADD45A, GAK, GAL, GALNT1, GALNT13, GALNT3, GALNT7, GAPDH, GAS2, GAS6, GASK1B, GBA2, GCHFR, GCLM, GDNF, GDPD5, GEMIN6, GET3, GFOD1, GFPT1, GGCX, GGT7, GIMAP5, GJA1, GLA, GLDC, GLMN, GLRX, GLRX2, GMPPA, GMPPB, GMPS, GNA11, GNAI1, GNAI2, GNAI3, GNAQ, GNAS, GNB3, GNB4, GNG12, GNG2, GNG7, GNS, GOLIM4, GOPC, GOSR1, GOSR2, GOT2, GPAT4, GPD1L, GPD2, GPM6A, GPX3, GRB14, GRIA3, GRIA4, GRK2, GRK5, GRN, GRSF1, GSAP, GSK3A, GSK3B, GSPT2, GSTA1, GSTM3, GTF2A1, GTF2A2, GTF2E1, GTF2E2, GTF2H2, GTF3A, GUCY1B1, GUSB, GZF1, H1-6, H2AC20, H2AX, H2AZ1, H2AZ2, H2BC15, H2BC21, H3C10, H3C11, H3C2, H4C2, HACD3, HADH, HADHB, HAPLN1, HARS2, HAS2, HBEGF, HBQ1, HCFC1, HCFC1R1, HCLS1, HDAC1, HDAC2, HDAC3, HDGF, HEBP2, HECTD1, HES1, HES6, HEXIM1, HGSNAT, HIBADH, HIF1A, HIP1, HIVEP3, HJURP, HLA-A, HLA-B, HLA-C, HLA-DMB, HLA-DPB1, HLA-F, HLTF, HMG20B, HMGB1, HMGCS1, HMMR, HMOX1, HNRNPA2B1, HNRNPH3, HNRNPL, HNRNPUL1, HOMER3, HOXA10, HOXA11, HOXD10, HPDL, HPRT1, HPS4, HRAS, HS3ST3B1, HSD17B1, HSD17B4, HSD3B7, HSF2BP, HSP90AA1, HSP90AB1, HSP90B1, HSPA13, HSPA1B, HSPA1L, HSPA4, HSPA5, HSPA8, HSPB1, HSPBP1, HSPH1, HTATSF1, HYAL1, IARS2, ICE2, ID2, IDH1, IDI1, IDNK, IFFO1, IFI16, IFI30, IFIT1, IFIT2, IFIT3, IFITM2, IFT80, IGFBP4, IGFBP5, IGFBP7, IKBKB, IKBKE, IKBKG, IL12RB2, IL27RA, IL4R, IL6ST, ILF2, ILK, IMP3, IMPA1, IMPA2, ING1, ING2, ING4, INO80B, INPP1, INSIG1, INSIG2, INSR, IRF2, IRF3, IRF4, IRS1, IRS2, ISG15, ISG20, ITGA1, ITGA5, ITGA6, ITGB1, ITGB1BP1, ITGB3BP, ITGB5, ITGB6, ITGB8, ITPK1, ITPR2, ITPR3, JAG2, JAKMIP2, JCAD, JDP2, JUNB, JUP, KALRN, KARS1, KAT2B, KAT5, KATNAL1, KCNB2, KCNJ14, KCNN2, KCNN4, KCTD13, KCTD17, KDELR3, KDM4B, KDSR, KHSRP, KIAA0232, KIF14, KIF20A, KIF22, KIF3B, KIFC1, KIFC3, KITLG, KLF10, KLF11, KLF12, KLF7, KMT2A, KNL1, KPNA1, KPNA4, KRAS, KRT18, LAMA2, LAMB1, LAMB2, LAMC1, LAMC3, LAMP1, LCMT1, LDHA, LDHB, LEPR, LGALS1, LHX2, LIF, LIFR, LIG1, LIG3, LIG4, LIMA1, LIMK2, LIPA, LITAF, LMNB1, LMNB2, LMO4, LOX, LOXL2, LPAR1, LPCAT1, LPIN1, LPL, LPXN, LSM4, LSM5, LSR, LST1, LTB4R, LTBP3, LTK, LYN, LYSMD4, MACIR, MAD2L1, MAFF, MAGI3, MAGT1, MAL, MALT1, MAML2, MAML3, MAN2A1, MANBA, MAOA, MAP2K1, MAP2K3, MAP2K6, MAP2K7, MAP3K11, MAP3K12, MAP3K8, MAP4, MAP4K1, MAP7D3, MAPK1, MAPK12, MAPK13, MAPK3, MAPK7, MAPK8, MAPK8IP1, MAPK8IP3, MAPK9, MAPKAP1, MAPKAPK2, MAPRE1, MAPRE3, MAPT, MARCKS, MARK2, MAT1A, MATN2, MATN4, MAX, MBOAT1, MCAM, MCFD2, MCM2, MCM3, MCM5, MCM6, MCM7, MCM8, MCTP1, MCTS1, MDFI, MDM4, ME3, MED1, MED11, MED13, MED16, MED17, MEF2A, MEIS2, MELK, MEST, MET, METAP1, METTL15, MEX3C, MFAP2, MFGE8, MIA2, MICA, MIGA1, MINPP1, MIPEP, MIS18A, MKI67, MKKS, MKLN1, MKNK2, MKRN1, MLH1, MLLT3, MMP14, MMP2, MMUT, MND1, MNT, MOAP1, MOB1B, MOBP, MORN4, MOSPD3, MPC2, MPG, MPND, MPZL2, MRM2, MRPL13, MRPL2, MRPL9, MRPS18B, MRPS34, MRPS6, MRTO4, MSH2, MSMO1, MSRB3, MSX1, MT1F, MT2A, MTAP, MTCL1, MTHFD2, MTMR2, MTMR3, MTSS1, MXD4, MYB, MYC, MYD88, MYG1, MYH10, MYH9, MYLK, MYO16, MYO1C, MYO9B, MYOT, NAA38, NACC1, NADK2, NAP1L1, NAP1L4, NASP, NAV2, NBN, NCAM1, NCAPD3, NCBP2, NCEH1, NCK2, NCOA4, NCOR2, NDEL1, NDFIP1, NDN, NDRG1, NDST1, NDUFA13, NDUFA2, NDUFA7, NDUFB5, NDUFB7, NDUFC1, NDUFS1, NDUFS7, NECTIN1, NEDD4, NEDD4L, NEDD8, NEDD9, NEK2, NEK6, NELFCD, NENF, NES, NEU1, NF1, NF2, NFATC1, NFATC2, NFE2L1, NFIC, NFIL3, NFKB1, NFKBIA, NFKBIE, NFYA, NFYB, NHERF1, NHP2, NIBAN1, NID1, NIM1K, NIP7, NISCH, NLGN1, NME1, NME2, NME4, NNT, NOAZFP, NOD1, NOL3, NOL6, NOL8, NOP16, NOP56, NOTCH4, NPC1, NPEPPS, NPM1, NPNT, NPR3, NQO1, NR3C1, NR4A1, NR6A1, NRCAM, NRG2, NRIP1, NRP1, NRTN, NSD1, NSD2, NSL1, NTS, NUCB2, NUCLEOLIN, NUDT11, NUDT12, NUFIP2, NUMA1, NUP107, NUP133, NUP188, NUP43, NUP62, NUP98, NUPR1, NUSAP1, NXT2, OCLN, OGFOD2, OLIG2, ORAI1, ORAI2, ORMDL1, OSBPL2, OSBPL3, OSGIN1, OSMR, OTUD7B, OXCT1, OXSR1, PABPC1L, PACS1, PACSIN2, PAFAH1B2, PAIP1, PAIP2B, PAK1, PAK2, PANK3, PARL, PARP12, PARP14, PATJ, PAWR, PAX6, PBX1, PBX3, PCBP2, PCDH1, PCDH7, PCDHB15, PCK2, PCLAF, PCNA, PCNX2, PCSK7, PDCD1LG2, PDCD4, PDCL, PDE4C, PDE7A, PDE9A, PDGFA, PDGFD, PDGFRA, PDGFRL, PDK1, PDK4, PDLIM1, PDLIM7, PDSS1, PEMT, PER2, PER3, PERP, PEX11A, PEX14, PEX26, PFAS, PFKFB4, PFKP, PFN2, PGAM1, PGAP6, PGK1, PGPEP1, PHACTR2, PHB1, PHF8, PHKA1, PHLPP1, PHTF2, PI4K2A, PI4K2B, PIAS1, PIEZO1, PIK3CA, PIK3CD, PIK3IP1, PIK3R1, PIK3R3, PIM1, PIM2, PIN1, PIP5K1A, PKD2, PKIA, PKIB, PKIG, PKMYT1, PKP4, PLA2G3, PLA2G4A, PLAAT3, PLAAT4, PLAGL2, PLAT, PLCB4, PLCE1, PLEKHG3, PLGRKT, PLIN2, PLIN3, PLK3, PLOD2, PLOD3, PLP1, PLP2, PLPP1, PLXNB2, PLXNB3, PLXND1, PMEPA1, PMM2, PMPCA, PNKD, POLA1, POLB, POLD4, POLE, POLE2, POLG, POLQ, POLR1D, POLR2F, POLR2H, POLR2I, POLR2L, POLR3G, POLR3K, PON2, POU3F2, POU4F1, PPARA, PPARD, PPARGC1B, PPFIA1, PPFIA4, PPFIBP1, PPHLN1, PPIA, PPIP5K1, PPM1B, PPP1CB, PPP1CC, PPP1R10, PPP1R12A, PPP1R13B, PPP1R15A, PPP1R16B, PPP1R3B, PPP1R3C, PPP2CA, PPP2R1B, PPP2R3A, PPP2R5D, PPP4R3B, PPT1, PPWD1, PRC1, PRDM15, PRDM4, PRDX1, PRDX6, PRICKLE1, PRKAB2, PRKAG1, PRKAG2, PRKAR1A, PRKCZ, PRKDC, PRMT2IP, PRMT5, PRMT6, PRNP, PROCR, PROS1, PRPS1, PRRX1, PRXL2A, PSEN1, PSEN2, PSMA1, PSMA4, PSMA5, PSMA7, PSMB10, PSMB3, PSMB7, PSMC1, PSMC4, PSMC6, PSMD1, PSMD10, PSMD11, PSMD14, PSMD3, PSMD4, PSMD5, PSMD7, PSMD8, PSME2, PSME4, PTGR1, PTMS, PTP4A2, PTPA, PTPN14, PTPN2, PTPN21, PTPN3, PTPRD, PTPRK, PTPRO, PTPRZ1, PTS, PTTG1, PTTG1IP, PXDN, PXMP2, PYCARD, PYCR1, QDPR, QPRT, QSOX1, QTRT1, RAB13, RAB14, RAB20, RAB27A, RAB40B, RAB5A, RAB5C, RAB8A, RABEP1, RABGAP1L, RAC1, RAC3, RACGAP1, RAD1, RAD23A, RAD51, RAD51B, RAF1, RALB, RALGAPA1, RALY, RANBP6, RANGAP1, RAP1B, RAPGEF2, RAPH1, RARA, RARS1, RASA3, RASAL2, RASGRP1, RASGRP3, RASL11A, RASSF2, RB1, RB1CC1, RBBP4, RBBP6, RBBP8, RBPJ, RBPMS, RCAN1, RCC1, RCE1, RDH11, RDX, RECQL, RELA, RELB, REPS2, RER1, RERE, RERG, RFC2, RFC3, RFK, RFWD3, RGS10, RGS5, RHEB, RHNO1, RHOC, RHOG, RHOT1, RIN2, RNASE1, RNASE4, RNASEH1, RND1, RNF113A, RNF121, RNF125, RNF138, RNF139, RNF149, RNF152, RNF181, RNF2, RNF207, RNF6, RNH1, ROR1, RPA1, RPA2, RPA3, RPA4, RPIA, RPL11, RPL12, RPL13A, RPL18, RPL19, RPL22, RPL26L1, RPL29, RPL35, RPL36, RPL36AL, RPL38, RPL39L, RPL41, RPL5, RPL9, RPS10, RPS12, RPS18, RPS21, RPS26, RPS28, RPS5, RPS6, RPS6KA3, RPUSD2, RRAGD, RRAS2, RRBP1, RRM2, RRM2B, RSU1, RTKN, RTN4, RWDD1, RXRA, RXYLT1, RYK, S100A11, S100A6, S100B, SAC3D1, SACK1D, SAMHD1, SAP30, SAP30BP, SAR1A, SARS2, SATB1, SBK1, SCAMP1, SCMH1, SCN4B, SCRG1, SDC1, SDC4, SDCCAG8, SDF2, SDHC, SEC22A, SEC23IP, SECISBP2L, SELENBP1, SEMA3B, SEMA4C, SEMA4F, SEMA6D, SENP6, SEPHS1, SERBP1, SERINC1, SERINC2, SERPINA3, SERPINE2, SERPINF1, SERTAD1, SET, SF3B1, SFSWAP, SGCB, SH2B1, SH3PXD2A, SH3TC2, SHC1, SHC2, SHLD2, SHOX2, SHQ1, SIK1, SIK2, SIN3B, SIPA1L3, SIRPA, SIRT3, SKP1, SKP2, SLBP, SLC12A2, SLC12A7, SLC16A1, SLC16A2, SLC16A3, SLC17A5, SLC1A1, SLC20A2, SLC22A4, SLC22A5, SLC25A1, SLC25A10, SLC25A12, SLC25A14, SLC25A38, SLC25A4, SLC25A5, SLC25A53, SLC26A4, SLC29A2, SLC2A1, SLC2A10, SLC2A3, SLC35D1, SLC39A1, SLC39A8, SLC40A1, SLC41A2, SLC44A1, SLC4A11, SLC5A6, SLC6A6, SLC71A2, SLC7A1, SLC7A11, SLC7A5, SLIRP, SLU7, SMAD2, SMAD3, SMARCA2, SMARCA4, SMARCA5, SMARCAL1, SMC2, SMC3, SMC4, SMC5, SMG1, SMG6, SMIM3, SMYD2, SNAI1, SNAPIN, SNF8, SNRK, SNRPA, SNRPA1, SNRPD2, SNRPD3, SNTA1, SNW1, SNX17, SOCS2, SOD1, SOD3, SORBS1, SOS1, SOS2, SOX4, SP1, SPARC, SPAST, SPC25, SPG21, SPHK1, SPOCK1, SPOP, SPP1, SPRY4, SPSB1, SPTAN1, SQSTM1, SRC, SRCAP, SRD5A3, SRGN, SRM, SRP54, SRRM1, SRRM2, SRSF1, SRSF4, SRSF7, SSB, SSH1, SSR1, SSRP1, SSX1, ST3GAL1, ST3GAL3, ST3GAL4, ST3GAL6, ST6GAL1, ST6GALNAC2, ST6GALNAC6, STAT1, STAT5B, STBD1, STC2, STIM1, STK10, STK17A, STK17B, STK24, STK39, STMN1, STRADA, STS, STX16, STX3, STXBP2, SUCLG2, SUMF2, SUPT16H, SURF1, SVIL, SYNCRIP, TAB1, TAF10, TAF5, TAF9, TAOK2, TAOK3, TAP2, TAPBP, TARBP1, TAX1BP3, TBC1D1, TBC1D16, TBC1D8, TBCD, TBL1X, TBL1XR1, TCEA2, TCF3, TCF4, TCF7, TCF7L2, TCN1, TCP11L2, TELO2, TEP1, TESK1, TET2, TEX15, TEX261, TFAP4, TFDP1, TFDP2, TFPI2, TFRC, TGFA, TGFB2, TGFB3, TGFBR1, TGFBR2, TGIF2, THBS1, THRA, TIAL1, TIMM10, TIMM8B, TIMP1, TIMP2, TIMP3, TINF2, TKT, TKTL1, TLN1, TLR3, TM7SF2, TM9SF4, TMBIM4, TMED10, TMED4, TMEFF1, TMEM107, TMEM135, TMEM144, TMEM167A, TMEM268, TMEM43, TMEM50B, TMEM8B, TMF1, TMPO, TMSB10, TMSB4X, TMTC4, TMX1, TNFAIP3, TNFAIP8, TNFRSF21, TNFSF10, TNFSF13, TNFSF13B, TNFSF9, TNIK, TNNI3, TNPO1, TNS1, TOMM20, TOMM70, TONSL, TOP1, TOP2A, TOP2B, TOP6BL, TOR3A, TP53, TP53I11, TPD52, TPD52L1, TPR, TPST1, TPT1, TPX2, TRAF2, TRAF5, TRAF6, TRAF7, TRAPPC10, TRIB3, TRIM13, TRIM16, TRIM32, TRIM33, TRIM38, TRIM52, TRIM8, TRIO, TRIP13, TRMT1, TRO, TRPM2, TRPM3, TSC1, TSC22D3, TSPAN3, TSPAN33, TSPO, TSPYL1, TTC1, TTC31, TTF2, TUBA4A, TUBB, TUBB2B, TUBGCP3, TUBGCP4, TULP4, TUSC3, TXNL4A, TXNRD1, TYK2, TYMS, UAP1, UBA6, UBB, UBC, UBD, UBE2C, UBE2D1, UBE2D3, UBE2E2, UBE2N, UBE3A, UBL5, UBR7, UBXN1, UBXN2A, UBXN4, UFD1, UGCG, UGGT1, UNC119, UNC13B, UPF1, UPP1, UQCRC2, UQCRH, URB2, USF2, USO1, USP1, USP12, USP14, USP15, USP18, USP2, USP31, USP54, USP7, VAMP2, VAMP3, VAMP4, VAMP5, VAV2, VCAN, VDR, VEGFA, VGLL3, VKORC1, VPS35, VPS36, VPS4A, VPS4B, VPS8, VRK1, VTI1A, WASL, WDR45B, WDR5, WIZ, WLS, WTAP, XAB2, XIAP, XPC, XPNPEP1, XPOT, XRCC1, YBX3, YEATS2, YES1, YIPF1, YIPF5, YTHDC2, YWHAB, YWHAE, YY1, ZBTB10, ZBTB18, ZC3H12C, ZC3H4, ZCCHC10, ZEB2, ZFP2, ZFP36L2, ZKSCAN3, ZKSCAN4, ZKSCAN8, ZMIZ2, ZMYM3, ZNF124, ZNF132, ZNF185, ZNF222, ZNF24, ZNF248, ZNF264, ZNF280D, ZNF281, ZNF286A, ZNF292, ZNF354B, ZNF410, ZNF418, ZNF473, ZNF532, ZNF616, ZNF623, ZNF639, ZNF7, ZNF703, ZNF804A, ZNF827, ZNF830, ZNF862, ZNHIT3, ZWINT, ZYX

Column: NIHMS882515-supplement-Supp_Table_4.xlsx-GSEA_Genesets_Analyzed-TIMM23
Caption: to annotate differentially enriched biological pathways (Fig. 2b, c, Extended Data Fig. 4, and **Supplementary Table 4a–f**)
Genes (1912): ABCA2, ABCA3, ABCC4, ABCD4, ABHD5, ACAD11, ACADM, ACAT2, ACBD5, ACKR3, ACLY, ACOT7, ACP5, ACSL1, ACSL4, ACSS2, ACTB, ACTN1, ACTN4, ACTR1A, ACVR1, ADAM12, ADAM17, ADAM19, ADAM22, ADAMTS15, ADAMTSL3, ADCY3, ADCY8, ADCY9, ADD3, ADGRG6, ADM, ADNP, ADSS2, AFAP1L2, AGER, AGFG1, AGGF1, AGO2, AGRN, AHCYL2, AK4, AKAP10, AKAP11, AKAP12, AKAP8, AKIRIN1, AKR1A1, AKR1B1, AKT1, AKTIP, ALAD, ALCAM, ALG3, ALG6, ALMS1, ALX1, AMACR, AMD1, AMIGO2, ANAPC10, ANGPT1, ANKH, ANKRD11, ANTKMT, ANTXR1, ANXA1, ANXA2, ANXA4, ANXA6, AOC2, APAF1, APBB1, APBB2, APC, APEX1, APLP2, APOE, APP, ARAF, ARAP1, ARC, ARF4, ARF5, ARF6, ARFIP2, ARHGAP1, ARHGAP21, ARHGAP33, ARHGAP35, ARHGDIA, ARHGDIB, ARHGEF10L, ARHGEF11, ARHGEF40, ARL4A, ARL8A, ARL8B, ARPC1A, ARPC3, ARPC4, ASAH2B, ASCC2, ASCC3, ASF1A, ASH1L, ASNS, ASPM, ATF1, ATF4, ATF6, ATG4C, ATG9A, ATP1A1, ATP1B2, ATP2A1, ATP2B1, ATP2B4, ATP2C1, ATP5F1A, ATP5IF1, ATP5MC1, ATP5MC2, ATP5MC3, ATP5PF, ATP6V0C, ATP6V1D, ATP9B, ATRN, AUTS2, AVL9, B3GALNT1, B3GNT9, B4GALT1, B4GALT2, B4GALT7, BAD, BARD1, BAX, BAZ1A, BAZ1B, BBC3, BBOX1, BCAR1, BCAT1, BCKDHB, BCL11A, BCL2L1, BCL6, BCL7A, BCS1L, BDH2, BHLHE40, BICC1, BIRC2, BIRC3, BIRC5, BIVM, BLVRB, BMAL2, BMI1, BMP1, BMPER, BNIP3, BPNT2, BRCA1, BRCA2, BRD2, BSG, BTBD1, BTF3, BTG2, BUB1B, BUB3, BZW2, C2CD5, C5orf22, C6orf62, CA12, CA2, CACNB3, CADPS2, CALD1, CALM3, CALR, CAMK2D, CAMK2G, CAP2, CAPN2, CAPN7, CAPZA2, CASP2, CASP3, CASP4, CASP7, CASP9, CAT, CAVIN1, CBL, CBLB, CBX3, CBX5, CBY1, CCDC9, CCL18, CCN1, CCNA2, CCNB1, CCNB2, CCND1, CCND3, CCNG2, CCNL2, CCT6B, CD151, CD46, CD55, CD58, CD59, CD63, CD83, CDC20, CDC23, CDC25B, CDC26, CDC34, CDC37, CDC37L1, CDC42, CDC42BPA, CDC42BPB, CDC42BPG, CDC42EP1, CDC42EP4, CDC42EP5, CDC5L, CDC6, CDC73, CDH11, CDH8, CDK1, CDK18, CDK19, CDK20, CDK4, CDK5R1, CDK6, CDKN1A, CDKN1B, CDKN1C, CDKN2A, CDKN2B, CDON, CDS1, CDT1, CDYL, CEBPD, CEBPG, CELF2, CENPE, CENPN, CEP170B, CEP295, CEP43, CERK, CERS6, CFLAR, CHAC2, CHCHD5, CHD4, CHD7, CHD9, CHEK1, CHN1, CHN2, CHRNB1, CHST15, CHST2, CHST7, CIB1, CITED2, CKAP2L, CKMT2, CKS1B, CLASP2, CLASRP, CLDND1, CLEC16A, CLGN, CLIC4, CLIP1, CLK1, CLN3, CLN6, CLN8, CLOCK, CLSPN, CLSTN1, CLTB, CMBL, CMIP, CNOT9, CNPY3, CNTRL, CNTROB, COIL, COL3A1, COL4A6, COL9A2, COMMD4, COMT, COP1, COPZ1, COQ8A, CORO1C, COX10, COX5A, COX6A1, COX7A2L, CPPED1, CPSF3, CPSF6, CPSF7, CPT1A, CPXM1, CR1L, CRADD, CRAT, CREBBP, CREM, CRIM1, CRIP1, CRIP2, CROT, CSE1L, CSRP1, CSTF2T, CTBP2, CTDNEP1, CTDSP2, CTNNBL1, CTPS1, CTPS2, CTSA, CTSB, CTSD, CTSH, CTSL, CTTN, CUL1, CUL5, CUTA, CXCL16, CXCR4, CYB5D1, CYB5R2, CYBB, CYCS, CYLD, CYRIA, DAB2, DAD1, DBF4, DBI, DBNL, DCAF1, DCBLD2, DCP1A, DCTN5, DDB1, DDB2, DDI2, DDR1, DDR2, DDX11, DDX24, DDX31, DDX39A, DEGS1, DESI1, DGAT1, DGCR6, DGKB, DGKQ, DGLUCY, DHCR24, DHODH, DHX35, DIABLO, DIAPH2, DIDO1, DIPK1A, DKK3, DLD, DLG3, DLGAP4, DLGAP5, DLL3, DLX5, DNAJA1, DNAJB6, DNAJB9, DNAJC22, DNALI1, DOCK1, DOCK4, DOP1A, DPAGT1, DPM1, DPM2, DPM3, DPP7, DPY19L1, DPYSL3, DSE, DSTN, DUS3L, DUSP10, DUSP11, DUSP16, DUSP18, DUSP2, DUSP22, DUSP3, DUSP6, DUT, DYNC1LI2, DYNLL1, E2F3, E2F4, E2F6, ECD, ECE2, ECT2, EDA, EDARADD, EDIL3, EDNRB, EEA1, EFCAB14, EFHD2, EFNA1, EFNA4, EFNB2, EGLN2, EGLN3, EGR1, EGR2, EHF, EI24, EIF2AK1, EIF2AK4, EIF2S2, EIF3A, EIF3C, EIF3E, EIF3F, EIF3G, EIF4A2, EIF4B, EIF4G1, EIF4G3, ELK1, ELMO1, ELOA, ELOC, ELOVL2, ELOVL4, ELOVL5, ELOVL6, EMC10, EMC7, EMG1, EML4, EMSY, ENC1, ENG, ENO3, ENOSF1, ENOX2, ENTPD4, ENTPD7, ENY2, EP300, EPHA3, EPHX2, EPM2A, ERBB2, ERBB3, ERC1, ERCC1, ERG28, ERGIC2, ERO1A, ESPN, ETNK1, ETS2, EVL, EXOSC4, EXOSC7, EXPH5, EXT1, EXT2, EZH2, EZR, F11R, F3, FABP5, FADS1, FADS2, FADS3, FAH, FAIM2, FAM107B, FAM135A, FAM13C, FAM221A, FAM50A, FAM81A, FANCA, FANCG, FANCL, FAP, FASN, FAT1, FBH1, FBL, FBLIM1, FBXO17, FBXO5, FBXO7, FBXW11, FDFT1, FDPS, FDXR, FEN1, FERRY3, FEZ2, FGF2, FGFR3, FGFR4, FHL1, FHL2, FIS1, FKBP11, FKBP1A, FKBP2, FKBP4, FKBP5, FLNA, FMO5, FN1, FNDC3A, FOS, FOXC1, FOXF1, FOXM1, FOXO3, FRMD3, FSCN1, FSTL1, FTL, FUBP1, FUCA1, FURIN, FUT9, FXYD3, FXYD5, FYB1, FYN, FZD2, FZD7, G2E3, G3BP1, GAB2, GABARAPL1, GABARAPL2, GABPB1, GADD45A, GADD45B, GALNT10, GALNT6, GALNT7, GAPDH, GAS1, GAS2, GATB, GBA1, GBP1, GBP2, GCH1, GCLC, GCLM, GCNT1, GCNT2, GCSH, GEMIN2, GFPT1, GFPT2, GFUS, GGH, GGT7, GINS1, GIPC1, GJA3, GLDC, GLI4, GLRX, GLUD2, GLUL, GM2A, GMFG, GMPPB, GMPR2, GNA11, GNAI3, GNAL, GNAQ, GNAS, GNB2, GNB4, GNG10, GNG12, GNG2, GNRH1, GNS, GOLGA4, GOLGA8A, GOLGB1, GOLIM4, GPAM, GPAT4, GPCPD1, GPD1, GPM6B, GPN1, GPR21, GPRC5B, GPX1, GPX4, GPX8, GRAMD2B, GRB2, GREB1, GRK3, GRN, GRTP1, GSDMD, GSE1, GSK3A, GSK3B, GSPT1, GSTM2, GSTM3, GSTT1, GSTZ1, GTF2B, GTF2E2, GTF2H1, GTF2H4, GTF3C3, GTSE1, GUK1, GXYLT2, GYPC, H1-2, H1-4, H2BC13, H3-3B, H3C8, H4C1, H4C5, HACD1, HACD2, HACD3, HAND2, HAUS2, HBEGF, HCFC2, HDAC1, HELLS, HEMK2, HERC5, HERC6, HFE, HIC2, HIKESHI, HINT1, HK1, HK2, HLA-DMB, HLA-DPA1, HLA-DRA, HLA-E, HLTF, HMCES, HMGA1, HMGB1, HMGCL, HMGCR, HMGCS1, HMGN2, HNMT, HNRNPA2B1, HNRNPC, HNRNPK, HOOK3, HOXB13, HPS6, HPSE, HR, HRAS, HSD17B10, HSD17B4, HSD17B7, HSPA1A, HSPA1B, HSPA2, HSPA4, HSPA8, HSPA9, HSPH1, HTT, HUS1, HYAL1, HYKK, ICAM1, ICAM2, ICE2, ID1, ID2, ID3, IDH2, IDI1, IER2, IER3IP1, IFI16, IFI6, IFIT1, IFIT3, IFIT5, IFITM1, IFITM2, IFNAR1, IFRD2, IGF2BP2, IGF2BP3, IGFBP2, IGFBP7, IGSF3, IGSF8, IKBIP, IL11RA, IL12A, IL23A, IL6ST, ILF2, ILK, ILRUN, IMPA2, IMPDH1, INCENP, INPP4B, INSIG2, INTS3, INTS7, IPO5, IPPK, IRAK1, IRF4, IRF7, IRS1, IRS2, ISG20, ITGA4, ITGA6, ITGA7, ITGB5, ITGB8, ITM2B, ITPK1, ITPKB, ITPR1, ITPR2, ITPR3, ITSN1, JAG1, JAG2, JUN, JUNB, JUP, KANK2, KARS1, KAT2B, KAT5, KATNA1, KAZN, KCMF1, KCNAB2, KCNH2, KCNIP1, KCNJ8, KCNK1, KCNMB3, KCNN4, KCNQ5, KCNS3, KDELR2, KDM3A, KDM7A, KIDINS220, KIF11, KIF14, KIF16B, KIF1B, KIF1C, KIT, KITLG, KLC1, KLF10, KLF11, KLF12, KLF13, KLF3, KLF9, KLHL21, KLHL29, KMT2A, KNSTRN, KNTC1, KPNA2, KPNB1, KRAS, KRT10, KRT18, KRTCAP2, KYAT1, L3MBTL3, LAMA1, LAMA3, LAMA4, LAMB1, LAMB2, LANCL1, LAP3, LAPTM5, LASP1, LAT, LDB1, LDHB, LDLR, LHFPL2, LIFR, LIG4, LIMA1, LIN37, LIN7C, LITAF, LLGL2, LMNB1, LMO1, LMO4, LNPEP, LOX, LPAR4, LPGAT1, LPP, LRIG1, LRP1, LRPPRC, LRRFIP1, LRRN1, LRRTM4, LSR, LSS, LTA4H, LTB4R, LTB4R2, LTBP4, LUM, LYN, M6PR, MAD2L1, MADD, MAF, MAFF, MAFK, MAGEA3, MAK16, MAML3, MAN2B1, MAOA, MAP1B, MAP1LC3B, MAP2K1, MAP2K3, MAP2K4, MAP2K5, MAP3K1, MAP3K10, MAP3K12, MAP3K13, MAP3K14, MAP4K1, MAP4K4, MAPK1, MAPK11, MAPK14, MAPK3, MAPK7, MAPK8, MAPK9, MARCKS, MARCKSL1, MATN1, MATR3, MBD2, MCAM, MCCC2, MCL1, MCM10, MCM2, MCM4, MCM5, MCM6, MCM7, MCTS1, MDC1, MDFI, MDFIC, MDH2, MDM2, MDN1, ME3, MECOM, MED1, MED12L, MED13L, MED14, MED16, MED31, MED8, MEF2C, MEGF6, MELK, MESD, MEST, MET, METAP2, METTL3, MFAP3L, MFGE8, MGAT1, MGST1, MIA3, MIB1, MICA, MID1IP1, MINDY2, MINK1, MKNK2, MLF1, MLH1, MLLT10, MLLT11, MMD, MMP11, MMP16, MMP2, MNAT1, MOCS2, MPDU1, MPHOSPH6, MPP2, MPV17L2, MPZL2, MRPL13, MRPL14, MRPL20, MRPS18A, MRPS22, MRPS24, MRPS25, MSH6, MSN, MST1, MT1A, MT2A, MTA2, MTHFD2L, MTIF2, MTM1, MTMR6, MTPAP, MTSS1, MVB12B, MVK, MXI1, MYBBP1A, MYBL2, MYC, MYCBP, MYH10, MYO18A, MYO9B, MYOM1, N4BP2, NABP1, NAE1, NAMPT, NAP1L1, NAPA, NAPB, NAPRT, NARF, NARS1, NARS2, NASP, NAT1, NAV3, NBEA, NCAPH, NCK2, NCLN, NCOA3, NCOA6, NDC80, NDEL1, NDRG1, NDRG4, NDUFA3, NDUFAF3, NDUFB6, NDUFB7, NDUFB8, NDUFS1, NDUFV2, NECAP1, NECTIN3, NEDD4L, NEK2, NEK3, NEK6, NELFCD, NEMF, NEO1, NF1, NF2, NFATC1, NFATC3, NFE2L2, NFIL3, NFKB1, NFKB2, NFKBIA, NFKBIB, NFYA, NFYC, NGFR, NGLY1, NHP2, NHSL3, NICOL1, NID2, NIF3L1, NINJ2, NIPAL3, NIPBL, NISCH, NIT1, NKAIN4, NKRF, NKX3-2, NLGN4X, NLK, NME2, NME4, NMT2, NNT, NOAZFP, NOL3, NONO, NOP2, NOP53, NOSIP, NOTCH2, NOTCH3, NPC2, NPEPL1, NPEPPS, NPLOC4, NPM1, NPTN, NR1H3, NR2F2, NR4A1, NR5A2, NRAS, NRBP2, NRCAM, NRF1, NRG4, NRIP1, NSD2, NSD3, NSDHL, NSL1, NT5DC2, NTAN1, NTHL1, NUCLEOLIN, NUDT11, NUDT21, NUP160, NUP210, NUP50, NUP54, NUP58, NUP62, NUP85, NUP98, NUSAP1, NUTF2, NXT1, NXT2, OAS1, OAS3, OAT, OCLN, ODC1, OGFR, OLA1, OLFML2A, ONECUT2, OPN3, OPRD1, ORAI1, OSBPL9, OTUD4, P2RX5, PACS1, PAFAH1B1, PAK1, PAK2, PALLD, PALS1, PAM16, PAPLN, PAPOLA, PARD3, PARD6B, PARP2, PARP4, PARP9, PATJ, PAX6, PBX1, PCGF5, PCIF1, PCK2, PCOLCE2, PCSK7, PDE4DIP, PDE7B, PDGFC, PDGFRA, PDHX, PDIA4, PDIA5, PDLIM7, PDP2, PDPK1, PDSS1, PDSS2, PEBP1, PEG10, PELO, PEMT, PEPD, PEX13, PEX26, PFDN2, PFKL, PFKP, PFN1, PFN2, PGAP1, PGAP3, PGBD3, PGGHG, PGM3, PHB1, PHLDA1, PHLDA2, PHLDB1, PHLPP1, PHYHIPL, PIAS1, PIF1, PIGF, PIGK, PIGT, PIK3CA, PIK3R1, PIK3R2, PIK3R3, PIP4K2A, PITHD1, PITPNA, PKD1, PKM, PLA2G4B, PLA2G6, PLAAT3, PLAC1, PLAG1, PLCB3, PLCD1, PLCE1, PLD2, PLEKHH2, PLEKHM1, PLIN2, PLK1, PLK4, PLOD2, PLPP1, PLPP3, PLSCR1, PLXNA3, PLXNB2, PLXNB3, PLXNC1, PMAIP1, PMP22, PNKP, PNN, PNPLA3, POGZ, POLA1, POLA2, POLD4, POLE, POLE2, POLR2H, POLR2I, POLR3C, POLR3F, PON2, POP1, PORCN, POU2F1, PPARA, PPARD, PPAT, PPCS, PPDPF, PPIH, PPP1CB, PPP1R12A, PPP1R15A, PPP1R3D, PPP1R7, PPP1R9B, PPP2CB, PPP2R1B, PPP2R3A, PPP2R5A, PPP2R5D, PPP6C, PRC1, PRDM10, PRDX1, PRDX4, PRDX5, PREX1, PRIM1, PRKAB1, PRKACA, PRKACB, PRKAG1, PRKAR1B, PRKAR2B, PRKCA, PRKCD, PROM1, PRPF39, PRR5, PRRC2A, PRSS23, PRXL2A, PSEN1, PSEN2, PSIP1, PSMA2, PSMA5, PSMB1, PSMB10, PSMB3, PSMC1, PSMC2, PSMC5, PSMD1, PSMD11, PSMD12, PSMD2, PSMD4, PSMD5, PSMD7, PSMD8, PSMD9, PSME1, PSME3, PSME4, PSPH, PSTK, PTBP1, PTDSS1, PTER, PTGDS, PTGES2, PTGES3, PTGFRN, PTK2, PTK2B, PTK7, PTPN1, PTPN11, PTPN12, PTPN2, PTPN9, PTPRG, PUM1, PUS1, PVR, PXDN, QKI, QSOX1, R3HDM1, RAB11A, RAB11FIP2, RAB14, RAB18, RAB27A, RAB31, RAB38, RAB40B, RAB4A, RAB5B, RAB5C, RABEPK, RABGAP1, RAC1, RACK1, RAD17, RAD23B, RAD50, RAD51B, RAD51C, RAD51D, RAD52, RAF1, RANGAP1, RARA, RARS1, RASA1, RASA2, RASAL1, RASGRP3, RASSF2, RBBP4, RBCK1, RBL1, RBM15B, RBM25, RBM26, RBM4B, RBP1, RBPMS, RCC1, RCE1, RCN1, RCOR3, RDH10, RDH5, REC8, RECK, REL, RELA, RELB, RELL1, REPS2, RERG, RESF1, RETSAT, REXO2, RFC1, RFC3, RFC4, RFX7, RGL2, RGS12, RGS16, RGS2, RGS5, RHBDL2, RHOB, RHOBTB3, RHOC, RHOT1, RHOT2, RIC8B, RIPK2, RIT1, RNF114, RNF144A, RNF182, RNF41, ROBO1, ROR1, RPA3, RPAIN, RPIA, RPL11, RPL12, RPL13, RPL15, RPL22, RPL23A, RPL3, RPL31, RPL35A, RPL36, RPL39, RPL39L, RPL7, RPLP0, RPLP1, RPRD2, RPS10, RPS12, RPS14, RPS19, RPS23, RPS25, RPS29, RPS3, RPS3A, RPS4X, RPS6KA1, RPS6KA3, RPS6KA5, RPS6KB1, RPS6KC1, RPS8, RPS9, RPSA, RRM1, RRM2, RRM2B, RRP1B, RTN2, RTN4, RUBCN, RUNX1, RUVBL2, RWDD3, S100A10, S100A4, SAC3D1, SAMD9, SAP18, SAP30, SAT1, SATB1, SATB2, SCAMP1, SCD, SCHIP1, SCIN, SCN4B, SCRN1, SDC1, SDC2, SDF4, SEC14L1, SEC14L2, SEC16A, SEC23IP, SEC24D, SEC31A, SEC61A2, SEC62, SELENOM, SELENOP, SEMA3B, SEMA3C, SEMA3D, SEMA3E, SEMA7A, SENP6, SERBP1, SERINC1, SERINC5, SERP1, SERPINA3, SERPINA5, SERPINF1, SET, SF3A3, SFRP1, SGK1, SGMS1, SH3BGR, SH3BP2, SHC1, SHC3, SHC4, SIPA1, SIPA1L3, SIRT4, SIVA1, SIX5, SKAP2, SKP1, SKP2, SLBP, SLC11A2, SLC12A6, SLC16A1, SLC16A3, SLC19A2, SLC1A1, SLC1A4, SLC25A29, SLC25A40, SLC29A1, SLC29A2, SLC2A3, SLC2A8, SLC31A2, SLC35C1, SLC35D1, SLC37A4, SLC38A1, SLC39A1, SLC39A11, SLC39A14, SLC39A8, SLC43A1, SLC43A2, SLC46A3, SLC5A6, SLC7A1, SLC7A2, SLC7A5, SLC7A6, SLCO4A1, SLF1, SLK, SLPI, SMAD3, SMAD4, SMAGP, SMAP1, SMARCA1, SMARCA2, SMARCA4, SMARCA5, SMARCAL1, SMARCC1, SMARCD2, SMC1A, SMC2, SMC4, SMG1, SMO, SMURF1, SNAP23, SNAP25, SND1, SNRNP200, SNRPE, SNRPG, SNTB1, SNX4, SNX5, SNX9, SOCS2, SOCS3, SOCS5, SOD2, SORL1, SORT1, SOS1, SOS2, SOX1, SOX4, SPA17, SPAG5, SPARC, SPATS2, SPG21, SPG7, SPHK1, SPOP, SPOPL, SPP1, SPRY1, SPRY2, SPTLC2, SQSTM1, SREBF2, SRGAP1, SRSF1, SRSF10, SRSF2, SRSF5, SRSF7, SS18L1, SSB, SSBP1, SSBP2, SSX2IP, ST3GAL1, ST6GAL1, ST6GALNAC4, ST6GALNAC6, ST7, ST7L, STAG2, STAM, STAP2, STAT1, STAT5B, STAT6, STAU2, STC2, STEAP1, STK11, STK16, STK17A, STK25, STK38, STK39, STMN1, STOX2, STRADA, STS, STT3A, STX12, STX16, STX18, STXBP6, SUCLG1, SUPT4H1, SUPT5H, SUPT7L, SURF1, SURF2, SUV39H1, SYNGR1, SYNGR2, SYNJ2, SYNM, SYT11, SYTL4, TACC2, TAF1, TAF11, TAF5, TAGLN, TAGLN2, TANGO2, TANK, TAOK2, TAP1, TAX1BP3, TBC1D17, TBC1D31, TBCB, TBCC, TBCE, TBK1, TCEA1, TCF4, TENT4B, TERT, TEX15, TF, TFAM, TFDP1, TFRC, TGFB3, TGFBR1, TGFBR2, TGFBR3, TGIF1, THAP12, THEM4, THRB, TIMELESS, TIMM10, TIMM23, TIMP1, TIPIN, TIRAP, TJP1, TJP2, TKT, TLE1, TLE5, TLE6, TLR2, TLR3, TM4SF1, TMCC2, TMED10, TMED9, TMEFF1, TMEM107, TMEM120A, TMEM121, TMEM134, TMEM158, TMEM179B, TMEM41A, TMEM63A, TMEM67, TMEM87B, TMEM97, TMX1, TNFRSF10B, TNFRSF12A, TNFRSF19, TNFRSF1A, TNFRSF25, TNFSF13B, TNK2, TNPO2, TOB1, TOM1L1, TONSL, TOP2A, TOPBP1, TP53, TP53BP1, TP53INP1, TPK1, TPM1, TPP1, TRA2B, TRAF2, TRAF3IP2, TRAF6, TRAPPC2, TRAPPC2L, TRAPPC4, TRAPPC6A, TREX1, TRIAP1, TRIB2, TRIB3, TRIM22, TRIM26, TRIM45, TRIM47, TRIP6, TRIT1, TRUB1, TSC1, TSN, TSPAN13, TSPAN3, TSPAN31, TSPYL4, TTC1, TTC28, TTC3, TTC7A, TTF2, TTLL3, TUBA1A, TUBA4A, TUBB3, TUBB6, TUBGCP5, TUBGCP6, TXNRD1, TXNRD2, TYMS, TYRO3, U2AF1, UAP1, UBA52, UBALD2, UBAP2L, UBB, UBC, UBD, UBE2D2, UBE2D3, UBE2H, UBE2N, UBE2S, UBE2T, UBE2V2, UBE4B, UBL3, UBN1, UBOX5, UBR5, UBXN8, UCHL1, UCK1, UCP2, UGDH, UGGT2, UHRF1, UHRF2, ULK1, ULK3, UNC13B, UPF3B, UQCR10, UQCRC1, UQCRQ, USP1, USP12, USP18, USP5, USP8, UXT, VAMP3, VAMP4, VAMP5, VCL, VCP, VDAC1, VEGFA, VEGFB, VGLL4, VOPP1, VPS13C, VPS28, VPS72, VWA5A, WARS1, WASHC4, WASL, WDFY1, WFS1, WHR1, WNK2, WWC1, WWP2, WWTR1, XBP1, XIAP, XPC, XPO7, XRCC1, YBX2, YES1, YIPF4, YIPF5, YPEL5, YWHAB, YWHAE, YWHAQ, YWHAZ, ZBED5, ZBTB11, ZBTB14, ZBTB18, ZBTB20, ZBTB33, ZCCHC24, ZCCHC9, ZDHHC14, ZDHHC17, ZDHHC4, ZEB1, ZFAND5, ZFP28, ZFP36L1, ZFP91, ZHX3, ZNF133, ZNF160, ZNF185, ZNF22, ZNF23, ZNF239, ZNF273, ZNF276, ZNF281, ZNF292, ZNF3, ZNF383, ZNF417, ZNF582, ZNF583, ZNF585A, ZNF593, ZNF639, ZNF658, ZNF808, ZSCAN5A, ZWINT, ZYX
